Source: Rummagene, which extracts columns of genes from supplementary tables. Genes are given as human symbols even where the study used another organism, and not in the table's order.

Genes (5): METTL3 METTL14 ALKBH5 FTO WTAP
Column: 41467_2022_28990_MOESM3_ESM.xlsx-Figure_3b-Unnamed_0

Genes (14): CPAP LMNB2 NET1 PRC1 MCM8 HMGB1 PARP2 WDHD1 RBBP8 ESCO2 SMC1A MASTL LIN9 SLBP
Column: 41467_2022_28990_MOESM3_ESM.xlsx-Figure_7d-Unnamed_0

Paper: PMC8933458
